Gene lists read by software from the paper's tables and supplementary files (Rummagene). Names were converted to human gene symbols, whatever the organism studied; row order is not kept.

Genes (1787): AACS AARS1 AASDH ABCA1 ABCA10 ABCA12 ABCA13 ABCA2 ABCA3 ABCA4 ABCA5 ABCA6 ABCA7 ABCA8 ABCA9 ABCB1 ABCB10 ABCB11 ABCB4 ABCB5 ABCB8 ABCD4 ABHD1 ABHD12 ABHD12B ABHD13 ABHD14A ABHD14A-ACY1 ABHD14B ABHD16A ABHD16B ABHD17B ABHD17C ABHD3 ABHD4 ABHD5 ABHD8 ABRA ACAD10 ACAD8 ACAD9 ACADL ACADM ACADS ACADSB ACAT1 ACBD6 ACCS ACCSL ACHE ACLY ACO2 ACOT1 ACOT2 ACOT4 ACOT6 ACOX1 ACOX2 ACOXL ACP2 ACP3 ACP4 ACP6 ACSM1 ACSM2A ACSM2B ACSM3 ACSM4 ACSM5 ACSM6 ACTB ACTN2 ACTN3 ACTR3 ACVR1 ACVR1B ACVR1C ACVR2A ACVRL1 ACY1 ADAD1 ADAD2 ADAM10 ADAM18 ADAM2 ADAM21 ADAM23 ADAM28 ADAM29 ADAM30 ADAM32 ADAM7 ADAMDEC1 ADARB1 ADARB2 ADHFE1 ADI1 ADRM1 AFG2B AGA AGMO AGO1 AGO3 AGO4 AGPAT1 AGPAT2 AGR2 AGR3 AK1 AK2 AKR1A1 AKR1B1 AKR1B10 AKR1B15 AKR1C1 AKR1C2 AKR1C3 AKR1C4 AKR1C8 AKR1D1 AKR1E2 AKR7A2 AKR7A3 AKR7L ALDH18A1 ALDH7A1 ALG10 ALG10B ALG14 ALG6 ALPK3 AMBP AMD1 AMHR2 ANAPC1 ANGEL1 ANGEL2 ANHX AP1M1 APBB1 APBB2 APBB3 APMAP AQP11 AQP12A AQP12B AQP8 ARFGEF1 ARFGEF2 ARHGAP11A ARHGAP11A-SCG5 ARHGAP11B ARHGAP20 ARHGAP39 ARHGAP4 ARHGEF37 ARL6IP5 ARPC4 ARRDC1 ARRDC2 ARRDC3 ARRDC4 ARRDC5 ASCL2 ASCL5 ASH1L ASIC1 ASIC2 ASIC3 ASIC4 ASPDH ASTL ATF1 ATF4 ATF5 ATF6 ATF6B ATL3 ATP10A ATP10B ATP10D ATP11A ATP11B ATP11C ATP1B1 ATP2B2 ATP5F1A ATP5F1B ATP5ME ATP5PD ATP6AP2 ATP6V0C ATP6V0D1 ATP6V0D2 ATP8A1 ATP8A2 ATP8B1 ATP8B2 ATP8B3 ATP8B4 ATP9A ATP9B AUH AWAT1 AWAT2 B4GALT7 BAAT BACE1 BACE2 BAG6 BANF1 BAZ1B BCKDHB BEST1 BEST2 BEST3 BEST4 BLM BLTP3A BLTP3B BORA BPHL BRSK1 BRSK2 BTBD19 C1QBP C2orf66 CABP1 CABP2 CABP4 CABP5 CABP7 CALM1 CALM2 CALM3 CALML3 CALML5 CALML6 CALN1 CALR CALR3 CANT1 CAT CBLC CBR1 CBR3 CC2D2A CC2D2B CCDC141 CCDC160 CCDC85A CCDC85B CCDC85C CCDC93 CCNH CCNL1 CCNL2 CCNQ CCNT1 CCNT2 CCT8 CD248 CD2AP CD302 CD36 CD93 CDA CDC27 CDC50A CDC50B CDY1 CDY1B CDY2A CDY2B CDYL CDYL2 CEL CELSR1 CELSR2 CELSR3 CEP104 CEP250 CEP76 CEPT1 CERS1 CES1 CES2 CES3 CES4A CES5A CETN2 CETN3 CGREF1 CHEK2 CHI3L1 CHI3L2 CHIA CHIT1 CHKA CHKB CHPT1 CHSY1 CHSY3 CHTF18 CKB CKM CLASP2 CLC CLEC14A CLEC18A CLEC18B CLEC18C CLEC19A CLHC1 CLPTM1L CLTC CLTCL1 CLUH CMTR2 CNBP CNOT1 CNOT6 CNOT6L COG6 COMT COMTD1 COPG1 COPG2 COPS5 COQ5 CORO1A CORO1B CORO1C CORO2A CORO2B CORO6 COX11 COX15 COX5A COX6B1 COX6B2 CPNE2 CPNE4 CPNE6 CPNE7 CPNE9 CPT1A CPT1B CPT1C CRABP1 CRABP2 CRAMP1 CRAT CRB1 CREB1 CREB3 CREB3L1 CREB3L2 CREB3L3 CREB3L4 CRELD1 CRELD2 CREM CRISP1 CRISP2 CRISP3 CRISPLD1 CRISPLD2 CROCC2 CRYAA CRYAB CSNK1A1L CSNK1G1 CSNK1G2 CSNK1G3 CSTF2 CSTF2T CTH CTHRC1 CTSD CTSE CUL2 CYTH1 CYTH2 CYTH3 DAG1 DAGLB DAZAP1 DBH DBP DCP2 DDC DDI1 DDI2 DDX27 DEF8 DEGS1 DEGS2 DENND3 DENND4B DENND4C DGAT2 DGAT2L6 DGCR8 DHH DHRS11 DHRS13 DHRS2 DHRS4 DHRS4L2 DHRS7 DHRS7B DHRS7C DIP2C DIS3 DLD DLK2 DLL1 DLL3 DMRTC1 DMRTC1B DNAJB11 DNAJC1 DNAJC11 DNAJC12 DNAJC14 DNAJC16 DNAJC17 DNAJC18 DNAJC2 DNAJC21 DNAJC24 DNAJC25 DNAJC25-GNG10 DNAJC3 DNAJC30 DNAJC4 DNAJC5 DNAJC5B DNAJC5G DNAJC7 DNAJC9 DNASE2 DNASE2B DNER DOCK1 DOCK10 DOCK11 DOCK2 DOCK3 DOCK4 DOCK5 DOCK6 DOCK7 DOCK8 DOCK9 DOK7 DOT1L DPP10 DPP3 DPP6 DPP8 DPP9 DPYD DPYS DYM DYNC1I1 DYNC1I2 E2F1 E2F2 E2F5 E2F6 E2F7 ECHDC2 ECHDC3 ECHS1 EDC3 EED EFCAB12 EFCAB3 EFCAB7 EFCAB9 EFNA1 EFNA2 EFNA3 EFNA4 EFNA5 EFNB1 EFNB2 EFNB3 EGR1 EHHADH EHMT1 EHMT2 EIF3D EIF3H EIF3M ELOVL3 ELOVL6 EMC1 EMC6 ENPP1 ENPP2 ENPP3 ENPP4 ENPP5 ENPP6 EOMES EPAS1 EPHX2 EPHX3 EPHX4 EPPIN EPPIN-WFDC6 EPX ERCC2 ERLIN1 ERLIN2 ERMP1 ERN2 ETF1 ETFB ETNK1 ETNK2 EVA1C EXOC1 EXOC1L EXOC2 EXTL3 EYA1 EZH1 EZH2 FAAH FABP1 FABP12 FABP2 FABP3 FABP5 FABP6 FABP7 FABP9 FAF1 FAIM2 FAM91A1 FAP FAT1 FAT2 FAT3 FAXC FAXDC2 FBLN7 FBXL13 FBXL14 FBXL15 FBXL16 FBXL17 FBXL18 FBXL19 FBXL2 FBXL20 FBXL22 FBXL3 FBXL5 FBXL6 FBXL7 FBXO45 FBXO8 FBXW12 FDX2 FERMT1 FERMT2 FERMT3 FHIP1A FHIP1B FHIP2A FHIP2B FITM1 FITM2 FKBP2 FKTN FLAD1 FMC1 FMO1 FMO2 FMO3 FMO4 FMO5 FN1 FOXA2 FOXL2 FOXRED2 FRMPD2 FRRS1 FRRS1L FRZB FUBP1 FUBP3 FUT3 FUT4 FUT5 FUT6 FUT7 FUT9 FZD5 G3BP1 G3BP2 GAK GALE GALNTL5 GAPVD1 GBA1 GBA3 GBF1 GCH1 GCNT1 GCNT2 GCNT3 GCNT4 GCNT7 GDA GDI1 GDI2 GGACT GGT5 GGT6 GLDC GLIPR1 GLIPR1L1 GLIPR1L2 GLRX GMDS GMEB1 GMEB2 GMPPB GNA11 GNA12 GNA13 GNA14 GNA15 GNAI1 GNAI2 GNAI3 GNAL GNAQ GNAS GNAT1 GNAT2 GNAT3 GNAZ GNB1 GNB2 GNB3 GNB4 GNPTAB GOLGA5 GOLT1A GOLT1B GOT2 GRB2 GRIFIN GRINA GRM2 GRM3 GSR GSS GSTA1 GSTA2 GSTA3 GSTA4 GSTA5 GSTM1 GSTM2 GSTM3 GSTM4 GSTM5 GSTO2 GSTP1 GSTT2 GSTT2B GSTT4 GTF3C1 GXYLT1 GXYLT2 H2BC18 H2BC9 H2BK1 H2BW1 H2BW2 H3-4 HADH HCFC2 HDLBP HEXD HGS HHAT HIBCH HIF1A HIF3A HINFP HIP1 HIP1R HIPK4 HLF HMBOX1 HMCN1 HNF4A HNF4G HPX HS3ST2 HS3ST3A1 HS3ST3B1 HS3ST4 HSD11B1 HSD11B1L HSD17B14 HSDL2 HSF1 HSF2 HSF4 HSF5 HSFX1 HSFX2 HSFX3 HSFX4 HSFY1 HSFY2 HSPB1 HSPB2 HSPB3 HSPB6 HSPB7 HSPB8 HSPB9 HSPD1 HSPE1 HUNK HYOU1 IDE IDH3A IGF2BP1 IGF2BP2 IGF2BP3 IGFN1 IGHMBP2 IGLON5 IGSF5 IHH ILF3 ILK INO80D INTS2 INTS3 IP6K1 IP6K2 IP6K3 IQSEC1 IQSEC2 IQSEC3 IRF2BP1 IRF2BP2 IRF2BPL ITM2A ITM2B ITM2C ITPKA ITPKB ITPKC JAG1 KCNAB1 KCNAB2 KCNAB3 KCNJ3 KCNJ5 KCNJ6 KCNJ9 KCNK1 KCNK10 KCNK12 KCNK13 KCNK15 KCNK16 KCNK17 KCNK2 KCNK3 KCNK4 KCNK5 KCNK6 KCNK7 KCNK9 KCTD10 KCTD3 KDM6A KDM6B KHSRP KIAA0319 KIAA0319L KIFAP3 KIRREL1 KIRREL2 KIRREL3 KL KLB KLHDC1 KLHDC9 KLHL18 KMT2A KMT2B KMT2C KMT2D KPNB1 KRABD1 LACTB LARGE1 LARGE2 LCLAT1 LCP1 LCT LCTL LGALS1 LGALS12 LGALS13 LGALS14 LGALS16 LGALS2 LGALS3 LGALS4 LGALS7 LGALS7B LGALS8 LGALS9 LGALS9B LGALS9C LGALSL LIG3 LIMD2 LIMS1 LIMS2 LIMS3 LIMS4 LIN28A LIN28B LIN9 LIPA LIPF LIPJ LIPK LIPM LIPN LMCD1 LMLN LMNTD1 LNX1 LNX2 LOC102724652 LPGAT1 LPO LRP11 LRTOMT LRWD1 LSAMP LSM12 LSM4 LTN1 MAN2A1 MAN2A2 MAN2B1 MANBA MAPK1 MAT1A MAT2A MBNL1 MBNL2 MBNL3 MBTPS2 MCCC1 MCFD2 MED23 MEIS1 MEIS2 MEIS3 MEST METTL16 METTL24 METTL9 MEX3A MEX3C MFSD1 MFSD11 MFSD8 MGA MIOX MMP1 MMP10 MMP11 MMP12 MMP13 MMP14 MMP15 MMP16 MMP17 MMP19 MMP2 MMP20 MMP23B MMP24 MMP25 MMP26 MMP27 MMP28 MMP3 MMP7 MMP8 MMP9 MNMIP1 MOGAT1 MOGAT2 MOGAT3 MOGS MOK MON2 MPDZ MPO MRPL13 MSH4 MSH6 MSRA MSRB1 MSRB2 MTARC1 MTARC2 MTHFR MTM1 MTMR1 MTMR10 MTMR11 MTMR12 MTMR2 MTMR3 MTMR4 MTMR6 MTMR7 MTMR9 MTPAP MTR MTTP MUC4 MX2 MYO1G MYOT MYPN MYRF MYRFL MYT1 MYT1L NAA80 NAF1 NAGK NAGPA NAPRT NAPSA NCAPG2 NCBP1 NCF4 NCKAP1 NCKAP1L NDRG1 NDRG2 NDRG3 NDRG4 NDST3 NDUFAF6 NDUFB4 NDUFC2 NDUFC2-KCTD14 NDUFS3 NEGR1 NEMF NFIA NFIB NFIC NFIL3 NFILZ NFIX NGLY1 NHERF4 NISCH NKAIN1 NKAIN2 NKAIN3 NKAIN4 NLGN1 NLGN2 NLGN3 NLGN4X NLGN4Y NMNAT1 NMNAT3 NOL6 NOTCH2NLA NOTCH2NLB NOTCH2NLC NOTCH2NLR NOTCH4 NOVA1 NPAS1 NPAS3 NPHS2 NR1D1 NR1D2 NR1H2 NR1H3 NR1H4 NR1I2 NR1I3 NR2C1 NR2C2 NR2E1 NR2F1 NR2F2 NR2F6 NRDC NRIP2 NRIP3 NSD1 NSD2 NSD3 NTM NUAK1 NUAK2 NUP160 NUP210 NUP210L NUP54 NUTF2 OAT OBSCN OGA ONECUT1 ONECUT2 ONECUT3 OPCML OPTC OSGIN1 OSGIN2 OVGP1 OVOL2 OVOL3 OXA1L P4HA1 P4HA2 P4HA3 P4HTM PAF1 PALLD PAPOLA PAPOLB PAQR3 PARG PATJ PATL1 PATL2 PBX1 PBX2 PBX3 PBX4 PCBD1 PCBD2 PCBP1 PCBP2 PCBP3 PCBP4 PDCD10 PDHB PDPK1 PDS5A PDS5B PDZD8 PDZK1 PEG3 PER1 PER2 PER3 PET100 PEX6 PGA3 PGA4 PGA5 PGAP1 PGAP2 PGAP4 PGC PGM3 PGPEP1 PGPEP1L PHKA1 PHKA2 PHYH PI15 PI4K2A PI4K2B PIGG PIGT PIGU PIGV PIKFYVE PINX1 PIPOX PITPNA PKN1 PKN2 PKN3 PKNOX1 PKNOX2 PLAA PLAG1 PLAGL1 PLAGL2 PLB1 PLCXD1 PLCXD2 PLCXD3 PLS1 PLS3 PMP2 PNISR PNP POFUT3 POFUT4 POLE2 POMGNT1 POU2F2 POU3F1 POU3F4 POU4F2 POU4F3 POU5F1 POU5F1B POU5F2 POU6F1 PPARA PPARD PPARG PPP1R14A PPP1R14B PPP1R14C PPP1R14D PPP4C PRAF2 PRICKLE1 PRICKLE2 PRICKLE3 PRKAA1 PRKACA PRKACB PRKACG PRKAG1 PRKAG2 PRKAG3 PRKCA PRKCB PRKCE PRKCG PRKCH PRKCI PRKCZ PRKRA PRPF19 PRPSAP1 PRPSAP2 PRSS16 PSD2 PSD3 PSD4 PSMA1 PSMA2 PSMA4 PSMA5 PSMA6 PSMA7 PSMA8 PSMB10 PSMB11 PSMB2 PSMB4 PSMB5 PSMB6 PSMB7 PSMB8 PSMB9 PSMC2 PSMC4 PSMC5 PSMC6 PSMD1 PSMD12 PSMD3 PSMD7 PSME4 PTBP1 PTBP2 PTBP3 PTGR2 PUM1 PUM2 PWP2 PXDN PXDNL PYCR1 PYCR2 PYGO1 PYGO2 PYROXD2 R3HDML RABGEF1 RAD51D RANBP1 RANBP17 RAPSN RARA RARB RARG RB1 RBL1 RBL2 RBM11 RBM7 RBP1 RBP2 RBP5 RBP7 RDH13 RDH14 RDH8 REELD1 REG1A REG1B REG3A REG3G REG4 REN REPIN1 REST RIC8A RIC8B RICTOR RIMBP2 RIMBP3 RIMBP3B RIMBP3C RIN1 RIN2 RIN3 RINL RIPOR1 RIPOR2 RIPOR3 RMDN2 RMDN3 RMI1 RNF121 RNF175 RNF20 RNF212 RNF40 RORA RORB RORC RPL7A RPRD2 RSL1D1 RTL9 RXRA RXRB RXRG SAFB SAFB2 SAXO1 SAXO2 SBF1 SBF2 SCAND1 SCARA3 SCARB2 SCCPDH SCD SCD5 SCNN1A SCNN1B SCNN1D SCNN1G SDC1 SDC2 SDC3 SDC4 SDHA SDHD SDS SDSL SEC61A1 SEC61A2 SELENBP1 SENP2 SENP3 SENP5 SERHL2 SETBP1 SETD1A SETD1B SETD2 SETDB1 SETDB2 SFRP4 SGPL1 SH3D19 SH3GL1 SH3GL2 SH3GL3 SH3GLB1 SH3GLB2 SH3KBP1 SH3RF1 SH3RF2 SH3RF3 SHH SHKBP1 SIK1 SIM1 SIM2 SIX4 SKP1 SKP2 SLBP SLC11A1 SLC13A3 SLC15A3 SLC16A1 SLC16A10 SLC16A11 SLC16A12 SLC16A13 SLC16A14 SLC16A2 SLC16A3 SLC16A4 SLC16A5 SLC16A6 SLC16A7 SLC16A8 SLC16A9 SLC17A1 SLC17A2 SLC17A3 SLC17A4 SLC17A5 SLC17A6 SLC17A7 SLC17A8 SLC17A9 SLC18A1 SLC18A2 SLC18B1 SLC19A1 SLC19A2 SLC19A3 SLC22A1 SLC22A10 SLC22A11 SLC22A12 SLC22A13 SLC22A14 SLC22A15 SLC22A16 SLC22A17 SLC22A2 SLC22A23 SLC22A24 SLC22A25 SLC22A3 SLC22A31 SLC22A4 SLC22A5 SLC22A6 SLC22A7 SLC22A8 SLC22A9 SLC23A3 SLC25A10 SLC25A31 SLC29A1 SLC29A2 SLC29A3 SLC2A1 SLC2A10 SLC2A11 SLC2A12 SLC2A13 SLC2A14 SLC2A2 SLC2A3 SLC2A4 SLC2A5 SLC2A6 SLC2A7 SLC2A8 SLC2A9 SLC30A3 SLC31A1 SLC31A2 SLC32A1 SLC35B2 SLC35B4 SLC35D2 SLC35D4 SLC35E4 SLC36A1 SLC36A2 SLC36A3 SLC36A4 SLC37A1 SLC37A2 SLC37A4 SLC38A1 SLC38A11 SLC38A12 SLC38A2 SLC38A3 SLC38A4 SLC38A5 SLC38A6 SLC38A7 SLC38A8 SLC40A1 SLC41A1 SLC41A2 SLC41A3 SLC49A3 SLC4A1 SLC4A10 SLC4A2 SLC4A3 SLC4A4 SLC4A5 SLC4A7 SLC4A8 SLC4A9 SLC50A1 SLC61A1 SLC67A1 SLC67A2 SLC6A14 SLC6A5 SLC71A1 SLC71A2 SLC75A1 SLC7A1 SLC7A10 SLC7A11 SLC7A13 SLC7A2 SLC7A3 SLC7A4 SLC7A5 SLC7A6 SLC7A7 SLC7A8 SLC7A9 SLC8B1 SLC9A1 SLC9A2 SLC9A3 SLC9A4 SLC9A5 SLC9A6 SLC9A7 SLC9A8 SLC9A9 SLC9C1 SLC9C2 SLTM SMARCD1 SMARCD2 SMARCD3 SMC4 SMCR8 SMG9 SNRK SNRPC SNUPN SNX11 SNX12 SNX2 SNX3 SNX32 SNX33 SNX5 SORBS1 SORBS2 SORBS3 SOX11 SOX12 SOX13 SOX15 SOX18 SOX21 SOX3 SOX30 SOX7 SOX8 SPA17 SPATS2 SPATS2L SPEG SPEGNB SPINT1 SPINT2 SPINT4 SPNS1 SPNS2 SPNS3 SPTLC1 SRGAP1 SRGAP2 SRGAP2B SRGAP2C SRGAP3 SRP14 SRR SRY SS18 SS18L1 SS18L2 SSR1 SSR2 ST18 STAU1 STAU2 STC1 STC2 STK11 STRBP STXBP4 STXBP6 SUCLG1 SUV39H1 SUV39H2 SVOPL SYDE1 SYDE2 SYMPK SYNGR2 SZT2 TAF6L TAGAP TAP1 TAP2 TARBP2 TARDBP TASOR TASOR2 TBR1 TBX1 TBX10 TBX15 TBX19 TBX2 TBX20 TBX21 TBX22 TBX3 TBX4 TBX5 TBX6 TBXT TEF TENM1 TENM2 TENM3 TENM4 TENT4A TENT4B TENT5A TENT5B TENT5C TENT5D TES TFPI TFPI2 TGIF1 TGIF2 TGIF2LX TGIF2LY THNSL1 THNSL2 THOC1 THRA THRB TIMCC TKTL1 TMBIM1 TMC1 TMC2 TMC3 TMEM135 TMEM144 TMEM33 TMEM38A TMEM38B TMEM39A TMEM39B TMLHE TNIK TNNI1 TNNI2 TNNI3 TOGARAM1 TOGARAM2 TOMM22 TOMM40 TOMM40L TOMT TOP3B TPRKB TPST1 TPST2 TRAPPC8 TREH TRIT1 TRPM3 TRPM4 TRPM5 TRPM8 TRPV1 TRPV2 TRPV3 TRPV4 TRPV5 TRPV6 TSEN34 TSFM TSG101 TSPOAP1 TSSK2 TSSK3 TSSK6 TTBK1 TTBK2 TTC38 TUBA4B TUT1 TUT4 TUT7 TWNK TXNDC12 TXNIP UBAC2 UBASH3A UBASH3B UBC UBE2J1 UBR4 UEVLD UGCG UGT1A1 UGT1A10 UGT1A3 UGT1A4 UGT1A5 UGT1A6 UGT1A7 UGT1A8 UGT1A9 UGT2A1 UGT2A2 UGT2A3 UGT2B10 UGT2B11 UGT2B15 UGT2B17 UGT2B28 UGT2B4 UGT2B7 UGT3A1 UGT3A2 UGT8 UHMK1 UNG UPF1 UQCRC1 UQCRC2 USP2 USP47 UTY VANGL1 VANGL2 VASN VCP VDR VIPAS39 VMP1 VPS11 VPS13A VPS13C VPS26B VPS41 VPS53 VPS54 VPS8 VPS9D1 VRK1 VRK2 VRK3 WASHC4 WASHC5 WDR1 WDR35 WDR7 WDR70 WFDC6 WFDC8 WFIKKN1 WFIKKN2 WIF1 WRN WSCD1 WSCD2 XPO7 XPOT XPR1 XXYLT1 XYLT1 XYLT2 YBX1 YBX2 ZBTB35 ZBTB38 ZBTB4 ZCCHC13 ZCCHC14 ZCCHC2 ZCRB1 ZDHHC1 ZDHHC11 ZDHHC11B ZDHHC12 ZDHHC15 ZDHHC18 ZDHHC19 ZDHHC2 ZDHHC20 ZDHHC21 ZDHHC4 ZDHHC6 ZDHHC7 ZDHHC9 ZFP36 ZFP36L1 ZFP36L2 ZFR ZFR2 ZKSCAN2 ZNF174 ZNF18 ZNF200 ZNF202 ZNF274 ZNF438 ZNF444 ZNF446 ZNF496 ZNF518A ZNF518B ZNF532 ZNF576 ZNF641 ZNF770 ZSCAN1 ZSCAN18 ZSCAN29 ZSCAN32 ZSCAN5A ZSCAN5B ZSCAN5C ZSWIM8 ZW10 ZXDA ZXDB ZXDC
Column: 41467_2024_55015_MOESM6_ESM.xlsx-DEGs_Human_ortholog-PLA_up_skn1_dwn

Genes (1346): ABCA1 ABCA10 ABCA12 ABCA13 ABCA2 ABCA3 ABCA4 ABCA5 ABCA6 ABCA7 ABCA8 ABCA9 ABCB1 ABCB10 ABCB11 ABCB4 ABCB5 ABCB8 ABCB9 ABCG1 ABCG2 ABCG4 ABCG8 ABHD1 ABHD14A ABHD14B ABHD3 ABHD4 ABHD5 ABHD8 ABRA ACAD10 ACAD11 ACAD8 ACAD9 ACADL ACADM ACADS ACADSB ACAT1 ACCS ACCSL ACER2 ACHE ACLY ACMSD ACO2 ACOT1 ACOT2 ACOT4 ACOT6 ACOT8 ACOT9 ACOX1 ACOX2 ACOX3 ACOXL ACP2 ACP3 ACP4 ACP6 ACSF3 ADAM10 ADAM17 ADAM18 ADAM2 ADAM20 ADAM21 ADAM29 ADAM30 ADAM32 ADAM33 ADAM7 ADAMDEC1 ADGB ADHFE1 ADTRP AIG1 AK4 AK5 AK7 AK8 AK9 AKR1B10 AKR1B15 AKR1C1 AKR1C2 AKR1C3 AKR1C4 AKR1C8 AKR7A2 AKR7A3 ALDH3A1 ALDH3B1 ALDH7A1 ALDOA ALDOB ALDOC ALG9 AMACR ANAPC1 ANAPC2 ANAPC5 ANOS1 ANPEP ANTKMT AOPEP AQP11 AQP12A AQP12B AQP8 ARHGAP11A ARHGAP11A-SCG5 ARHGAP11B ARHGEF38 ARPC2 ARSA ARSD ARSF ARSH ARSI ARSJ ARSK ARSL AS3MT ASH1L ASIC1 ASIC2 ASIC3 ASIC4 ASPDH ATAT1 ATP12A ATP13A4 ATP13A5 ATP1A4 ATP2B2 ATP2C2 ATP5F1A ATP6V1A ATP6V1C1 ATP6V1C2 ATPSCKMT AUH AZIN1 AZIN2 B9D1 BAAT BACE1 BACE2 BAG6 BBS1 BEST1 BEST2 BEST3 BEST4 BPHL BRCA1 BRSK1 BRSK2 C18orf63 C1QBP CA1 CA10 CA11 CA12 CA13 CA14 CA3 CA4 CA5A CA5B CA6 CA7 CA8 CA9 CABLES1 CABLES2 CABP1 CABP2 CABP4 CABP5 CABP7 CALM1 CALM2 CALM3 CALML3 CALML5 CALML6 CALN1 CANT1 CAP1 CAP2 CAPN1 CAPN10 CAPN11 CAPN12 CAPN13 CAPN14 CAPN2 CAPN3 CAPN5 CAPN6 CAPN8 CAPN9 CAPNS1 CAPNS2 CARD16 CARD18 CASP1 CASP10 CASP12 CASP14 CASP2 CASP3 CASP4 CASP5 CASP6 CASP7 CASP8 CASP9 CAT CBR1 CBR3 CBS CBX1 CBX2 CBX3 CBX4 CBX5 CBX6 CBX7 CBX8 CC2D2A CC2D2B CCDC134 CCNK CD302 CD36 CDC25A CDC25B CDC25C CDC50A CDC50B CDY1 CDY1B CDY2A CDY2B CDYL CDYL2 CEL CELSR1 CELSR2 CELSR3 CENPV CENPVL1 CENPVL2 CENPVL3 CEP104 CEP76 CES1 CES2 CES3 CES4A CES5A CETN2 CETN3 CETP CFLAR CHAF1B CHCHD10 CHI3L1 CHI3L2 CHIA CHIT1 CHKA CHKB CHP1 CHP2 CIB1 CIB2 CIB3 CIB4 CIRSR CISD3 CKB CKM CLC CLCN7 CLEC18A CLEC18B CLEC18C CLIC1 CLIC2 CLIC3 CLIC4 CLIC5 CLIC6 CLK1 CLK3 CLK4 CLRN1 CLRN2 CLRN3 CLUH CNN1 CNN2 CNN3 CNNM1 CNNM2 CNNM3 CNNM4 COA3 COASY COG4 COL6A5 COQ8B CORO1A CORO1B CORO1C CORO2A CORO2B CORO6 CPA1 CPA2 CPA3 CPA4 CPA5 CPA6 CPB1 CPB2 CPO CPT2 CRABP1 CRABP2 CRISP1 CRISP2 CRISP3 CRISPLD1 CRISPLD2 CRYAA CRYAB CSKMT CSNK1A1L CSNK1G1 CSNK1G2 CSRP1 CSRP2 CSRP3 CTH CTHRC1 CTSB CTSC CTSE CTSF CTSK CTSL CTSO CTSS CTSV CTSW CYC1 CYP19A1 CYP4A11 CYP4A22 CYP4B1 CYP4F11 CYP4F12 CYP4F2 CYP4F22 CYP4F3 CYP4F8 CYP4V2 CYP4X1 CYP4Z1 DAGLB DAP3 DARS2 DCLRE1B DCXR DDAH1 DDAH2 DDC DDX4 DECR1 DHCR7 DHFR DHFR2 DHH DHRS11 DHRS13 DHRS2 DHRS4 DHRS4L2 DHRS7 DHRS7B DHRS7C DHX35 DHX58 DHX8 DHX9 DNLZ DNMBP DONSON DPH2 DPM3 DYNLT2B DYRK1A DYRK1B DYRK2 DYRK3 DYRK4 DZIP3 ECE1 ECE2 ECEL1 ECH1 ECHDC2 ECHDC3 ECHS1 EDEM1 EED EEF1AKMT4-ECE2 EFCAB12 EFCAB3 EFCAB7 EFCAB9 EHHADH EHMT1 EHMT2 ELOVL3 ELOVL6 EMC6 ENO1 ENO2 ENO3 ENO4 ENPEP EOMES EPHX1 EPHX2 EPHX3 EPHX4 EPPIN EPPIN-WFDC6 EPX ERAP1 ERAP2 ESPL1 ESRP1 ESRP2 ETFDH ETFRF1 ETNK1 ETNK2 EXOC2 EXOC6 EXOSC4 EZH1 EZH2 FABP1 FABP12 FABP2 FABP3 FABP5 FABP6 FABP7 FABP9 FAIM FARS2 FAT1 FAT2 FAT3 FAXC FBXL13 FBXL14 FBXL15 FBXL16 FBXL17 FBXL18 FBXL19 FBXL2 FBXL20 FBXL22 FBXL3 FBXL5 FBXL6 FBXL7 FDX2 FDXR FER1L5 FKBP10 FKBP11 FKBP14 FKBP15 FKBP1A FKBP1B FKBP1C FKBP3 FKBP4 FKBP5 FKBP6 FKBP7 FKBP8 FKBP9 FKBPL FKTN FLACC1 FMO1 FMO2 FMO3 FMO4 FMO5 FOXRED2 FUT3 FUT4 FUT5 FUT6 FUT7 FUT8 FUT9 GAD1 GAD2 GALNTL5 GAPDH GBA2 GCA GCAT GCH1 GCN1 GCSH GDAP1 GDAP1L1 GFM1 GGT5 GGT6 GLA GLIPR1 GLIPR1L1 GLIPR1L2 GLRX5 GLYAT GLYATL1 GLYATL1B GLYATL2 GLYATL3 GMDS GMEB1 GMEB2 GMPPA GNPTAB GOLT1A GOLT1B GPC3 GPC5 GPHRA GPHRB GPM6B GPR139 GPR142 GPS1 GPT GPT2 GPX4 GRIA1 GRIA2 GRIA3 GRIA4 GRID1 GRIFIN GRIK1 GRIK2 GRIK3 GRIK4 GRIK5 GRIN2B GRIN2C GRIN3A GRIN3B GRM2 GRM3 GRN GRPEL1 GRPEL2 GRSF1 GSTA1 GSTA2 GSTA3 GSTA4 GSTA5 GSTM1 GSTM2 GSTM3 GSTM4 GSTM5 GSTO1 GSTO2 GSTP1 GSTT2 GSTT2B GSTT4 GXYLT1 GXYLT2 HAAO HACD1 HACD2 HADH HASPIN HAVCR1 HAVCR2 HDHD3 HEXD HIBCH HIPK1 HIPK2 HIPK3 HIPK4 HMGCR HNF4A HNF4G HNRNPF HNRNPH3 HORMAD1 HORMAD2 HPDL HPX HSD11B1 HSD11B1L HSDL2 HSPB1 HSPB2 HSPB3 HSPB6 HSPB7 HSPB8 HSPB9 HSPD1 HSPE1 HUNK IARS2 IFIH1 IHH ILF2 INPP4B INPP5A INTS4 INTS8 IRAK1 IRAK2 IRAK3 ISM2 ITGA1 ITGA10 ITGA11 ITGA2 ITGA2B ITGA3 ITGA4 ITGA5 ITGA6 ITGA7 ITGA8 ITGA9 ITGAD ITGAE ITGAL ITGAM ITGAV ITGAX ITM2A ITM2B ITM2C KAT8 KCNK1 KCNK10 KCNK12 KCNK13 KCNK15 KCNK16 KCNK17 KCNK2 KCNK3 KCNK4 KCNK5 KCNK6 KCNK7 KCNK9 KCTD10 KEL KIFAP3 KIFC2 KIFC3 KISS1R KMT2A KMT2B KMT2C KMT2D KNTC1 KPNA3 KPNA4 KRABD1 KYAT1 L2HGDH LACTB2 LARGE1 LARGE2 LCMT1 LETM1 LGALS1 LGALS12 LGALS13 LGALS14 LGALS16 LGALS2 LGALS3 LGALS4 LGALS7 LGALS7B LGALS8 LGALS9 LGALS9B LGALS9C LGALSL LIN7A LIN7B LIN7C LMNTD1 LNPEP LOC102724652 LPO LPXN LRP11 LTA4H LVRN MAD1L1 MARS1 MCCC1 MCTP1 MCTP2 MEAK7 MED14 MED21 MED22 MED7 MEST METAP1 METTL16 METTL24 METTL27 MFF MFSD1 MFSD11 MFSD8 MGA MIER1 MIER2 MIER3 MIGA1 MIGA2 MME MMEL1 MMP1 MMP10 MMP11 MMP12 MMP13 MMP14 MMP15 MMP16 MMP17 MMP19 MMP2 MMP20 MMP23B MMP24 MMP25 MMP26 MMP27 MMP28 MMP3 MMP7 MMP8 MMP9 MPO MPV17 MRPL13 MRPL17 MRPL20 MRPL22 MRPL46 MRPS28 MRPS35 MRPS7 MSH2 MSH5 MSRA MSRB1 MSRB2 MT-ND1 MT-ND4 MTARC1 MTARC2 MTCH1 MTCH2 MTFP1 MTG1 MTPAP MUC1 MYL1 MYL3 MYL4 MYL6 MYL6B MYL9 MYO1E NAA15 NAA16 NAGA NAPSA NDRG1 NDRG2 NDRG3 NDRG4 NDUFAF2 NDUFAF5 NDUFB11 NDUFB9 NDUFS2 NDUFS8 NEK7 NGLY1 NIM1K NLGN1 NLGN2 NLGN3 NLGN4X NLGN4Y NPHP4 NPHS2 NPLOC4 NPTXR NR1D1 NR1D2 NR1H2 NR1H3 NR1H4 NR1I2 NR1I3 NR2C1 NR2C2 NR2E1 NR2F1 NR2F2 NR2F6 NSD1 NSD2 NSD3 NUAK1 NUAK2 NUDT19 NUDT5 NUP160 NUP35 ODC1 OSGIN1 OSGIN2 OSTF1 OTOP1 OTOP2 OTOP3 OVGP1 PARN PBLD PCK1 PCK2 PDCD10 PDHB PDP1 PDP2 PDXP PDZD11 PEF1 PEX1 PEX12 PEX6 PFDN4 PFKL PFKM PFKP PGA3 PGA4 PGA5 PGAM5 PGAP2 PGC PGP PGPEP1 PGPEP1L PGRMC1 PGRMC2 PHB1 PHB2 PHOX2A PHPT1 PHYH PI15 PI3 PIPOX PKLR PKM PLAA PLB1 PLCB1 PLCB2 PLCD1 PLCD3 PLCD4 PLCG1 PLCG2 PLCH1 PLCH2 PLCL1 PLCL2 PLCZ1 PLD3 PLD4 PLD5 PLP1 PLSCR1 PLSCR2 PLSCR3 PLSCR4 PLSCR5 PMP2 PMPCA PNLDC1 PNPT1 POFUT3 POFUT4 POMGNT1 PON1 PON2 PON3 POP4 PP2D1 PPARA PPARD PPARG PPEF1 PPEF2 PPM1A PPM1B PPM1E PPM1F PPM1H PPM1J PPM1M PPM1N PPP1CA PPP1CC PPP3CA PPP3R2 PPP4R1 PRDX3 PRKAA1 PRKAA2 PRMT9 PRORP PRSS16 PSKH2 PSMA1 PSMD12 PSME1 PSME2 PSME3 PXDN PXDNL PXN PYCARD PYCR1 PYCR2 PYDC1 QNG1 R3HDML RAB3GAP2 RABIF RAD51D RAD54L RAD9A RAD9B RARA RARB RARG RBM11 RBM12 RBM12B RBM7 RBP1 RBP2 RBP5 RBP7 RBSN RDH13 RDH14 RDH8 REG1A REG1B REG3A REG3G REN RFC5 RFK RICTOR RIGI RMDN1 RNF121 RNF122 RNF175 RNF24 RNPEP RNPEPL1 RORA RORB RORC RRAGC RRAGD RTRAF RUVBL2 RXRA RXRB RXRG SART3 SAXO1 SAXO2 SCARA3 SCARB2 SCCPDH SCD SCD5 SCNN1A SCNN1B SCNN1D SCNN1G SCO1 SDS SDSL SEPTIN7 SERHL2 SESN1 SESN2 SESN3 SETBP1 SETD1A SETD1B SETD2 SETDB1 SETDB2 SHH SIK1 SIK3 SIRT1 SKP2 SLC17A1 SLC17A2 SLC17A3 SLC17A4 SLC17A5 SLC17A6 SLC17A7 SLC17A8 SLC17A9 SLC18A1 SLC18A2 SLC19A1 SLC19A2 SLC19A3 SLC20A1 SLC20A2 SLC22A1 SLC22A10 SLC22A11 SLC22A12 SLC22A13 SLC22A14 SLC22A15 SLC22A16 SLC22A17 SLC22A2 SLC22A23 SLC22A24 SLC22A25 SLC22A3 SLC22A31 SLC22A4 SLC22A5 SLC22A6 SLC22A7 SLC22A8 SLC22A9 SLC23A3 SLC26A1 SLC26A2 SLC2A1 SLC2A10 SLC2A11 SLC2A12 SLC2A13 SLC2A14 SLC2A2 SLC2A3 SLC2A4 SLC2A5 SLC2A6 SLC2A7 SLC2A8 SLC2A9 SLC31A1 SLC31A2 SLC35A1 SLC35A2 SLC35A3 SLC35B1 SLC37A1 SLC37A2 SLC37A4 SLC39A1 SLC39A2 SLC48A1 SLC50A1 SLC52A1 SLC52A2 SLC52A3 SLC61A1 SLC67A2 SLC71A1 SLC71A2 SLC75A1 SLC7A1 SLC7A10 SLC7A11 SLC7A13 SLC7A2 SLC7A3 SLC7A4 SLC7A5 SLC7A6 SLC7A7 SLC7A8 SLC7A9 SLC8B1 SLC9B1 SLC9B2 SLCO4A1 SLCO4C1 SLCO6A1 SLPI SMARCA1 SMPD4 SNAPC1 SNAPC3 SNRK SNX14 SORD SPCS1 SPINT1 SPINT2 SPINT4 SPNS1 SPNS2 SPNS3 SRI SSBP1 STAR STARD3NL STARD4 STARD5 STARD6 STC1 STC2 STK11 STS SUCLG1 SUCLG2 SULF1 SULF2 SUV39H1 SUV39H2 SVOPL SZT2 TAB1 TAF2 TAGLN TAGLN2 TAGLN3 TAP1 TAP2 TBR1 TBX1 TBX10 TBX15 TBX19 TBX2 TBX20 TBX21 TBX22 TBX3 TBX4 TBX5 TBX6 TBXT TENT5A TENT5B TENT5C TENT5D TESC TFPI TGFB1I1 THAP4 THNSL1 THNSL2 THRA THRB TIMD4 TIMM13 TIMM17A TIMM17B TIMM9 TINAG TINAGL1 TKFC TMEM165 TMEM17 TMEM216 TMEM245 TMEM53 TMEM70 TMEM80 TMT1A TMT1B TMTC4 TMX2 TOMM20 TOMM20L TOMM22 TOMM40 TOMM40L TOR1A TOR1B TOR2A TOR3A TOR4A TPBG TRABD TRHDE TRMT10C TRMU TRPC1 TSFM TSPO TSPO2 TSSK1B TSSK2 TSSK3 TSSK6 TTBK1 TTBK2 TTC9 TTC9B TTC9C TUBA4B TUT1 TUT4 TUT7 TXNDC17 UBASH3A UBASH3B UBE3D UBXN11 UFM1 UGCG UGT1A1 UGT1A10 UGT1A3 UGT1A4 UGT1A5 UGT1A6 UGT1A7 UGT1A8 UGT1A9 UGT2A1 UGT2A2 UGT2A3 UGT2B10 UGT2B11 UGT2B15 UGT2B17 UGT2B28 UGT2B4 UGT2B7 UGT3A1 UGT3A2 UGT8 UQCC1 UQCC2 URM1 UTS2R VAPA VAPB VARS1 VDR VPS8 VRK1 VRK2 VRK3 VWA8 WASHC4 WFDC10A WFDC10B WFDC11 WFDC12 WFDC13 WFDC3 WFDC5 WFDC6 WFDC8 WFDC9 WLS WNT10A WNT10B WNT11 WNT2 WNT2B WNT3A WNT4 WNT5A WNT5B WNT7A WNT7B WNT8A WNT8B WNT9A WNT9B XXYLT1 YIPF4 ZNF200 ZNF532
Column: 41467_2024_55015_MOESM6_ESM.xlsx-DEGs_Human_ortholog-PLA_up_atfs1_dwn

Genes (387): ABCB5 ABHD1 ABHD3 ACAD10 ACAD8 ACAD9 ACADL ACADM ACADS ACADSB ACAT1 ACCS ACCSL ACHE ACLY ACO2 ACOT1 ACOT2 ACOT4 ACOT6 ACOX1 ACOX2 ACOXL ACP2 ACP3 ACP4 ACP6 ADHFE1 AKR1B10 AKR1B15 AKR1C1 AKR1C2 AKR1C3 AKR1C4 AKR1C8 AKR7A2 AKR7A3 ALDH7A1 ANAPC1 AQP11 AQP12A AQP12B AQP8 ASPDH AUH BAAT BAG6 C1QBP CABP1 CABP2 CABP4 CABP5 CABP7 CALM1 CALM2 CALM3 CALML3 CALML5 CALML6 CALN1 CANT1 CC2D2A CC2D2B CD302 CD36 CDC50A CDC50B CDY1 CDY1B CDY2A CDY2B CDYL CDYL2 CEL CEP104 CEP76 CES1 CES2 CES3 CES4A CES5A CETN2 CETN3 CHKA CHKB CLC CLUH CORO1A CORO1B CORO1C CORO2A CORO2B CORO6 CRABP1 CRABP2 CSNK1A1L CSNK1G1 CSNK1G2 CTH CTHRC1 DAGLB DDC DHH DHRS13 ECHDC2 ECHDC3 ECHS1 EED EFCAB12 EFCAB3 EFCAB7 EFCAB9 ELOVL3 ELOVL6 EMC6 ETNK1 ETNK2 EXOC2 FABP1 FABP12 FABP2 FABP3 FABP5 FABP6 FABP7 FABP9 FAXC FDX2 FMO1 FMO2 FMO3 FMO4 FMO5 FOXRED2 GALNTL5 GCH1 GMDS GMEB1 GMEB2 GNPTAB GOLT1A GOLT1B GRIFIN GRM2 GRM3 GSTA1 GSTA2 GSTA3 GSTA4 GSTA5 GSTM1 GSTM2 GSTM3 GSTM4 GSTM5 GSTO2 GSTP1 GSTT2 GSTT2B GSTT4 HIBCH HPX HSPD1 HSPE1 IHH ITM2A ITM2B ITM2C KIFAP3 LGALS1 LGALS12 LGALS13 LGALS14 LGALS16 LGALS2 LGALS3 LGALS4 LGALS7 LGALS7B LGALS8 LGALS9 LGALS9B LGALS9C LGALSL LMNTD1 MCCC1 METTL16 METTL24 MFSD1 MFSD11 MFSD8 MMP1 MMP10 MMP11 MMP12 MMP13 MMP14 MMP15 MMP16 MMP17 MMP19 MMP2 MMP20 MMP23B MMP24 MMP25 MMP26 MMP27 MMP28 MMP3 MMP7 MMP8 MMP9 MRPL13 MSRA MSRB1 MSRB2 MTARC1 MTARC2 MTPAP NDRG1 NDRG2 NDRG3 NDRG4 NLGN1 NLGN2 NLGN3 NLGN4X NLGN4Y NPHS2 NR1D1 NR1D2 NR1H2 NR1H3 NR1H4 NR1I2 NR1I3 NUP160 OSGIN1 OSGIN2 PDCD10 PDHB PEX6 PGAP2 PGPEP1 PGPEP1L PIPOX PLAA PLB1 PMP2 PPARA PPARD PPARG PRSS16 PSMA1 PSMD12 PYCR1 PYCR2 RAD51D RARA RARB RARG RBM11 RBM7 RBP1 RBP2 RBP5 RBP7 RDH13 RDH14 RICTOR RNF121 RNF175 RORA RORB RORC SCARA3 SCARB2 SCCPDH SHH SLC17A9 SLC18A1 SLC18A2 SLC19A1 SLC19A2 SLC19A3 SLC22A1 SLC22A10 SLC22A11 SLC22A12 SLC22A13 SLC22A14 SLC22A15 SLC22A16 SLC22A17 SLC22A2 SLC22A23 SLC22A24 SLC22A25 SLC22A3 SLC22A31 SLC22A4 SLC22A5 SLC22A6 SLC22A7 SLC22A8 SLC22A9 SLC2A1 SLC2A10 SLC2A11 SLC2A12 SLC2A13 SLC2A14 SLC2A2 SLC2A3 SLC2A4 SLC2A5 SLC2A6 SLC2A7 SLC2A8 SLC2A9 SLC31A1 SLC31A2 SLC50A1 SLC61A1 SLC67A2 SLC71A1 SLC71A2 SLC75A1 SLC8B1 SPNS1 SPNS2 SPNS3 STC1 STC2 STK11 SUCLG1 SVOPL SZT2 TAP2 TENT5A TENT5B TENT5C TENT5D THRA THRB TOMM22 TOMM40 TOMM40L TSFM TTBK1 TTBK2 TUBA4B TUT1 TUT4 TUT7 UBASH3A UBASH3B UGCG UGT1A1 UGT1A10 UGT1A3 UGT1A4 UGT1A5 UGT1A6 UGT1A7 UGT1A8 UGT1A9 UGT2A1 UGT2A2 UGT2A3 UGT2B10 UGT2B11 UGT2B15 UGT2B17 UGT2B28 UGT2B4 UGT2B7 UGT3A1 UGT3A2 UGT8 VDR VPS8 VRK1 VRK2 VRK3 WASHC4
Column: 41467_2024_55015_MOESM6_ESM.xlsx-DEGs_Human_ortholog-common_PLA_up

Paper: PMC11686233
